Paper: PMC12301349
Source: Rummagene, which extracts columns of genes from supplementary tables. Genes are given as human symbols even where the study used another organism, and not in the table's order.

Column: fphar-16-1578749.nxml-TABLE_1-Gene_list_A
Genes (80): FAP IFNG CXCL2 DHCR7 SREBF1 MYC UTS2R ESR2 PRKD1 CDK3 FGFR2 PSMB9 CDKN1A CCL20 ICAM1 FOS RAF1 PDE10A IL7 HK1 CSNK2B LMNA MIF CASP8 MET GLB1 SORD CAPN2 INSR ROCK2 CDK6 SCARB1 APOA1 DDX6 IL6 LYZ CHKA CCL2 CXCR3 ABCC1 IGF1 CCL3 ALDH2 HEXB REL FDFT1 PSMB4 PSMB8 TTK PRKCA RB1 HDAC7 CXCL12 RELA EPHA2 JUN HSPA8 CYP1B1 CDK5 DYRK1A FGF19 LYN FBP1 PSMA3 ZMPSTE24 SPARC SERPINA1 TOP1 NCSTN DRD2 CXCL1 FASLG GRB2 RORB HDAC4 TP53 PRKCD CSNK2A1 GNPDA1 CHUK

Column: fphar-16-1578749.nxml-TABLE_1-Gene_list_B
Genes (71): CYP3A4 FDPS CTSG ANG MAPK14 CTNNA1 SYK PPARG CTSD HSP90AA1 HIF1A DHODH PRKACA CXCL10 NR1H4 PSMB1 ERBB4 CCNA2 BCL2 ELANE CYP1A1 CCL5 LGALS3 ALB STAT1 CASP1 MAP2K1 ABCB1 MME TGFB2 ESR1 FASN STAT3 KCNH2 F2 NFE2L2 SOD2 CAPN1 EPHB4 GUSB EGFR CHEK1 PIK3R1 MMP13 PGR PDGFRA ABL1 CXCL8 IGF1R ITGAL FGFR1 CDK4 DHFR MAOB NFKB1 CXCR4 MMP9 MAPK10 TNF YARS1 NFKBIA CDK2 NOS3 CNR1 IL2 SIRT2 CNR2 HDAC8 HMOX1 PADI4 RARA

Column: fphar-16-1578749.nxml-TABLE_1-Gene_list_C
Genes (43): PIK3CD ADAM17 NOS2 RIPK2 WARS1 KDM1A ACACA PTPN1 EIF4E MTOR BLM TGM2 GRIA2 SLC9A1 RAC1 SCN4A GLS CXCR1 PSAP HSP90AB1 GABRA1 FYN ESRRA TLR9 MAN1B1 GLI1 CCNE1 SIGMAR1 CYP17A1 ADH5 SCD CYP51A1 ALK P2RX7 IL4 PDGFRB AHR XDH TYMS NTRK1 ITGB1 IL5 CYP19A1

Column: fphar-16-1578749.nxml-TABLE_2-Gene_name
Genes (10): STAT3 TNF TP53 EGFR GRB2 HSP90AA1 JUN PIK3R1 ESR1 RELA
